Paper: PMC8859953
Source: Rummagene, which extracts columns of genes from supplementary tables. Genes are given as human symbols even where the study used another organism, and not in the table's order.

Column: EC-21-0406.nxml--Gene_name
Caption: We identified 15 missense variants located in 13 genes in all affected family members (**Table 1**)  Candidate susceptibility variants identified in this studyCAPN9NID1TRANK1POMGNT2ZNF717DGKQMUC5BCACNA1HC16orf96IL4I1ZNF578ZNF667CTDSP2
Genes (13): C16orf96, CACNA1H, CAPN9, CTDSP2, DGKQ, IL4I1, MUC5B, NID1, POMGNT2, TRANK1, ZNF578, ZNF667, ZNF717
